Gene lists read by software from the paper's tables and supplementary files (Rummagene). Names were converted to human gene symbols, whatever the organism studied; row order is not kept.

Genes (40): AOC3, ARMCX1, ASPHD2, ASRGL1, ATP9A, AXIN2, B3GNT6, CAPN9, CCDC80, CDHR1, CEL, COL8A2, CTTNBP2, DACH1, DDX27, DUSP4, FBN1, FCGBP, FSCN1, GNLY, HPSE, LYZ, MGP, NRP2, PLAGL2, POFUT1, QPRT, RAB34, RASD1, RBMS1, SDC2, SEMA5A, SPINK4, TGFB3, TIMP3, TNS1, TP53RK, TRIB2, VAV2, WARS1
Column: 41598_2020_69083_MOESM2_ESM.xlsx-Supplementary_Table_S1-Unnamed_3
Caption: CMS2, CMS3 and CMS4, all of which used 10 genes. The resulting score for CM**S1**  Supplementary Table 1

Paper: PMC7374173
